Source: Rummagene, which extracts columns of genes from supplementary tables. Genes are given as human symbols even where the study used another organism, and not in the table's order.

Genes (7): ACTA2, ALB, COL1A1, TGFB1, CYP1A1, CYP3A4, TBP
Column: biomedicines-12-01849.nxml-Table_1-Gene

Paper: PMC11351945
